Paper: PMC13554285
Source: Rummagene, which extracts columns of genes from supplementary tables. Genes are given as human symbols even where the study used another organism, and not in the table's order.

Column: v1.xml-Table_1-Gene
Genes (5): COL3A1, GAPDH, VIM, ACTA2, COL1A1
